Paper: PMC11760379
Gene lists read by software from the paper's tables and supplementary files (Rummagene). Names were converted to human gene symbols, whatever the organism studied; row order is not kept.

Column: 41531_2024_Article_853.nxml-Table_2-Gene
Genes (35): ASAH1, CD63, CRYAB, CTSC, CTSF, CTSK, CTSZ, FLCN, GALC, IFITM3, ITM2C, LAMP1, LAMP2, LDLR, LRRC8E, MANBA, NPC2, P2RX4, PIP4P1, PIP4P2, PLA2G15, PLEKHM1, PLEKHM2, RAB27A, RNF167, SGSH, SLC2A6, SLC3A2, SLC49A4, SLC7A5, SNX14, SNX16, SPPL2A, VMA22, ZNRF2
